Paper: PMC8747759
Gene lists read by software from the paper's tables and supplementary files (Rummagene). Names were converted to human gene symbols, whatever the organism studied; row order is not kept.

Column: ijgm-15-253.nxml--ID
Caption: the survival analysis as a training set, and 23 prognostically relevant AD-FRGs were identified (**Table 1**)  Twenty-three Prognosis-Related Genes Based on Autophagy-Dependent Ferroptosis-Related GenesBECN1BNIP3EIF2AK4HMOX1IFNGMAPK3MTDHPRKAA1PRKAA2SESN2SIRT1ATG7MT3MTORPIK3CAATG13ATP6V1G2CISD2DDIT3FBXW7HSPB1KEAP1MAPK8
Genes (23): ATG13, ATG7, ATP6V1G2, BECN1, BNIP3, CISD2, DDIT3, EIF2AK4, FBXW7, HMOX1, HSPB1, IFNG, KEAP1, MAPK3, MAPK8, MT3, MTDH, MTOR, PIK3CA, PRKAA1, PRKAA2, SESN2, SIRT1
